Paper: PMC7710580
Gene lists read by software from the paper's tables and supplementary files (Rummagene). Names were converted to human gene symbols, whatever the organism studied; row order is not kept.

Column: NIHMS1619687-supplement-Supplementary_Table_2.xlsx-Hoja1-Unnamed_6
Caption: plausible genetic causes of NOA were identified among the filtered variants in these patients (**Table S2**)
Genes (43): PLEKHM2, TNK2, INPP5A, ELP1, TLE2, PLPP6, GCC1, ADGRA2, CECR2, TEKT5, FRMPD3, GXYLT1, ZNF589, MNS1, COL6A5, DHRS2, DNAH3, MYO7B, ODR4, PODN, LARP4B, SLC37A1, SEC24A, MGAM, RPS6KA6, ATP8B4, SLC17A9, NRBP2, FAM47C, ZNF185, CABIN1, FKBP9, BMP15, TRIB3, FLG, UNKL, FRG1, NEXMIF, TRIP11, PKHD1L1, BANK1, C16orf89, FAT3
